Gene lists read by software from the paper's tables and supplementary files (Rummagene). Names were converted to human gene symbols, whatever the organism studied; row order is not kept.

Genes (1516): PSME3 PRXL2C PCDHGA3 SAMD9 RTL5 GOT1 ASIC3 ORAI1 SERTAD2 ADCY7 UPF3A PATJ BCORL1 ZBTB38 BCCIP WWOX WDFY3 REPS2 SUN1 GAPVD1 AIRIM HLF ADGRG3 SP140L RCOR1 C5orf15 CTCF OLFM1 PBRM1 LBR FNBP1 ABCB6 DIP2B SSR3 CSF2RB EPC1 NOVA1 NANS LGALS13 ADH6 DHX33 NCLN EQTN BCAP29 PCMTD1 PFDN1 RAPGEF4 ANTXR2 MLF1 CLCN2 DEF8 ZNF740 AGMAT HDDC2 SNAPC5 NDUFS4 IRX5 ZCCHC3 JAML RNF141 ATG5 EP300 MBP CACNA2D1 ZCCHC17 SNRPA ZNF276 LMOD3 IDE DPY19L2 SEMA6B NPY1R PMM2 ADO CNR2 NOCT DDB1 TMED7 SELENBP1 VPS13A BTN2A1 NSMCE3 TMEM184C SEC63 TM7SF3 PRRC2C SLC25A37 CDH13 ZNF585B EPRS1 SLC39A8 SPG7 BAIAP2L1 NUFIP2 DEFB129 MLKL TNFRSF17 PPME1 ANKEF1 FAM184B TRAPPC8 MS4A14 FKBP2 OTUD3 PPIA TXNL4A RAB43 LIN7C MICAL2 RANBP3 DOCK5 GATA1 ZNF518A KCTD17 ACOT11 PAICS ATF3 C12orf60 ELOB DEFB114 ZNF565 FLYWCH2 NFYA RDH14 PDHX CAPN1 GLMP ATF1 TRIM14 GSE1 KLHL12 PCDHB13 NUB1 PCM1 GGA3 CMTM3 CACNA2D2 AIM2 PRKD3 CIAO2A RABL6 CD83 ZNF770 ZNF487 ASB14 SLCO5A1 B3GNT4 RIF1 MGA KLHL5 CEP192 SERPINC1 MTMR9 PARP2 PSCA AASDHPPT DNAJC18 ZDHHC17 LYN ASXL2 HGSNAT TUSC3 MRPL20 ANKS6 PHKG2 FSAF1 SMC4 CKS1B F2 LAMTOR2 SEC61B TASOR2 RAPH1 SELENOS KCTD18 RUBCN PRKCB USP44 TOMM20 EMID1 PIGM PKIA NR1D2 PHC1 DEXI LRP12 POLE4 USF2 ASRGL1 GNGT2 TBC1D9B RPN1 ABT1 COX18 PPIP5K1 MANEA SPATA31E1 GNPTAB DCTN3 TCTN2 LIN7A ITIH5 CILK1 TRAK1 PTH2R CEBPD ATXN2L KCTD7 PRB2 CHIC2 MCUB CPLX1 HCST CLIC3 DPT ARHGEF12 RPL22 KRT35 AMIGO2 ABHD6 FAM120A SKIC8 SYVN1 BRD4 EP400 SIT1 RIMKLB BAG2 STAT1 CDC42SE1 BEX4 NIPSNAP2 FFAR3 LRCH2 KICS2 FADD SPTLC1 OSBPL7 HBP1 CDKAL1 FAM76A ABCD4 FOXJ1 BAG5 U2SURP OLFM4 SGSM3 FDXACB1 DPY19L1 CWC25 SLC36A4 PHB1 KCNE2 PCDHB15 CCDC91 PDE6H PITPNA MED31 TRIML1 ETV5 PEX19 MTRF1L PNLIPRP1 HINT3 IFT88 TTC39A DLG5 TPMT KNSTRN SLC4A1 SELL LRRC57 RASSF2 TEDDM1 PDHA2 DELE1 NRAS CDK6 USP36 C8A ARHGEF9 TBC1D23 CRTAM LRRC8C FMNL3 PUM2 SYNE1 RMC1 SMC5 VEGFB ADIPOR1 TPP1 PWP1 RPA1 PARP14 DDX46 TADA2B PSIP1 ERC2 TBC1D12 ATOH1 PLEKHA7 LRRC59 EIF2B4 USP18 SIPA1L3 CCDC138 PIP4K2B FAF2 VWA5A SYNCRIP ZNF707 CCDC74B BRWD1 LYZL4 ACTR3B IKZF5 ATP11C ASAP2 ZNF839 ZNF577 GRM8 ZNF862 ALDH4A1 BCLAF1 MYO5A USP24 AURKA RAD17 CENPE PCMT1 RALGAPB RAC1 SMAD2 STK17B ZNF121 ITIH1 SURF6 PDE1A KRABD4 TM4SF19 ITIH2 UCHL3 ELMO1 SRPK1 SRRD GNL1 LANCL1 STAU2 DAW1 PER2 BUB3 TAGAP GTF2H3 AKAP8 PSMC6 NEU1 PDE4A ERBB3 NISCH EMC8 INSIG1 NTF4 AKAP17A HTR3B MRPL39 TSC22D2 TRAPPC2 NDUFB5 MXD3 CLIP4 EXOSC7 KIF20B LEFTY1 CCND1 EXOC3 STX11 AASDH TUBB2A LONRF1 ZMYM4 HSPA4L OSBPL3 GPR132 SGPL1 SRF KHNYN ZFYVE26 CCDC197 NAA30 EIF2B5 G6PC3 XRCC3 ZFHX4 MAP4K5 RND1 MAP3K1 LRRC14 DMAC2L PAPLN PRMT7 IQUB ZNF146 EXOC4 CCR6 SCARB1 HOXB2 ZNF670 SLC39A6 TTC7A ATPSCKMT ZNF346 FEM1B TOMM5 NGF CHL1 GPATCH11 PHKA1 SYNM FGF20 THAP3 ETNPPL KLHL15 KDM3A FGD3 KIAA1217 EME2 PPARGC1A CKMT1B COL4A5 ZC3H7B DTL DNASE2B DEFB106B SRGAP1 RUMY4 ATG16L1 VEGFD PAPOLA THOC5 SYNE2 EXOSC2 PPARD NKIRAS1 ERC1 SCN2B RAB1A ZDHHC11 GON4L TYROBP PIGN CYP19A1 DNASE1L2 PTPRZ1 MACROH2A2 MCCC1 TMEM267 HTATIP2 CMTM7 RPL37 RBM33 VRK3 PDZRN3 RBM22 MAP9 ZNF764 DZIP3 JAM3 GPN2 SSBP1 BEX2 CAPN10 DNAJA4 PPP6R3 ZNF710 SSU72 OXCT1 PRKAR1A GRB2 ARID5A ZNF644 ATXN1 TTI1 DNAAF9 SLC29A2 DPYD GORASP1 GPR18 ADAD1 ATMIN POLR1D TMX4 TTC23 C9orf72 ZBTB39 FAM168B RERGL SAMTOR CTNND2 RUNDC1 LRRFIP1 ATP6V1H SUPT7L TREML4 CAMSAP1 SHQ1 UBE2J2 NT5C1B MFAP3 TANC1 TUBGCP4 RAD23B MASTL CARD8 SYT14 SPATA9 AKNA SPAG9 CHN2 ZSCAN26 TEX261 PLA2G10 ZDHHC21 ARL5A H6PD KCNRG ZNF608 PPIP5K2 ZBTB14 ABHD12B GRSF1 LCOR TFDP1 DCHS2 SLC30A9 CERS2 DYNLT5 MX2 BICD2 SNRPB2 TMEM47 CHERP PSPH KCNAB1 QRSL1 EHBP1 CCDC144A ARHGDIG DACT3 KRTAP4-1 IDH3A TRDN PIANP GPR83 ALAS1 ATP9A PLCXD1 ASAP1 BTG4 TENT4A TMEM38A ZNF18 ZNF184 HABP2 LIMA1 GART ACADSB LRRC39 ASPH GRIK3 HEMK1 TMEM120B RPS12 BPTF NKX2-3 SEL1L HOMER1 NDUFC2 CATSPERB PHACTR2 AQP3 UBE2D2 BAZ1A ZBED5 SEPHS1 ZNF318 BEX5 USP33 SYT10 KCNMB4 HERC6 ATG4B WFDC5 ATM LETM1 RAB38 MAGT1 RETREG3 DNAJC21 BEX1 GRIN2A CUL2 CALM1 APOBEC3G HECW2 PTPN3 TENT2 MET C9orf153 CKAP4 HFE FAM20A LAMA3 CREBL2 APIP GM2A CLASP1 EPHA3 EMC10 RC3H2 SLC6A13 PDE8B GLS PTPN11 TMEM18 S100A7 RAD51D UBE3C LMBRD2 GNG2 COMMD9 DKK3 VPS13C TRMT10B PUS7 KIF13A OXSR1 STK39 FBLIM1 CCNQ COLEC11 TRPC4AP AEN NUDCD1 CEP57 ACER3 PIGQ TBC1D3B MTO1 L3MBTL3 UNK FAM53B ARMC8 KLRC1 DENND11 CXXC4 CLRN1 ZNF778 POMZP3 UBTD2 BMI1 WNK1 DCTD ARL1 SLC28A3 OR51B2 LEPROTL1 MBIP ERN1 CTSS JADE2 FAM13B LEAP2 KATNAL2 NFS1 PFKM LRRC31 BRD9 UNC80 KLHL3 UCP3 CFAP206 STEAP4 NUS1 NMT1 CNST ZCCHC2 TAF7 CBR3 CCNJ RAMAC ZNF286A C11orf71 SNX3 DDB2 MTERF1 MBTD1 SIDT1 PGPEP1 NDUFS1 TTLL4 PTPN9 NDUFAF6 LRP8 ENTPD6 SCAF4 PGBD4 GALNT13 MARCKS PTPN14 NUDT9 DNM2 KRTAP13-1 TAOK1 ADAMTS12 UHRF1 ATPAF1 PIH1D1 MAEA PYGO1 LRRC56 PIP5K1C SCAMP2 GNAO1 SRGAP2 ZBTB2 MRPL30 MICAL3 TTC39C ZBTB33 RAB27A KMO KBTBD3 CDNF CARTPT CHRNA4 TUB MTMR12 TANK GOLT1B DLGAP4 SMPDL3A TTF1 ARL11 TLR5 TRIM9 DHX32 AKAP6 ELAVL1 FAM193A KCNA1 IFT140 PCBP3 FCRL4 MPP7 TMT1A CAPS2 SIGLEC1 SKIC3 MPC2 UBR7 FBXO46 CKLF RMP64 ERGIC1 LRRC75A RAB10 ZNF227 ZNF222 TRMT13 VPS13B TSPAN14 AFF4 CDC20B COPA EIF2AK1 ZSWIM2 SPOPL MTNAP1 CNOT7 TAOK2 AMOTL1 ZNF473 ZNRF3 DGKE SEMA6A FLVCR1 BRCA1 SECTM1 NAV2 MYBL1 TXNRD1 SEMA4C SH3GL2 CNOT10 KCNF1 RNF166 MMP12 UBE2H TRIM37 LIMS3 PLSCR2 LRRC71 SPAG11B KLHL20 RAB11FIP1 TNFAIP3 PPFIA1 TMEM178A JMY TRIB2 NPEPPS PUF60 ANP32A TSLIG2 OR2M2 ZNF804A FBXO39 GLT8D2 ALG10B THOC2 KLHL24 FRMD8 PXK QKI MALL ANO4 FAM120B SLC41A1 CDK14 PAXBP1 NUDT4 CARD19 ZNF500 HIPK2 NDUFAF5 BLOC1S4 TNFSF12 WASHC3 AKIP1 TTC3 SLC35D3 CWC22 CTNND1 ICA1L TMEM8B TPGS2 KLHL18 MRPL33 RAB5B SULT1E1 ATRN CTNNA3 RNF220 ZNF236 SLC22A16 NUP58 ZNF557 PSME3IP1 PRKAR2B RRAGB DPCD PDK1 PLG WDR17 DECR1 CEP89 SI CCL18 LSG1 ITM2C KCNA4 TARS3 SYNJ2BP TMEM248 BCAT2 AP4S1 SCLT1 TAF9 ZNF44 RBL2 XPNPEP1 MRPS7 YTHDC1 TMC2 GEMIN6 CYLD ZNF766 FRMD6 FCRL3 XRRA1 TOR1AIP1 RC3H1 UQCRH PRKAR2A COX6C EGLN1 HS3ST4 IFNAR1 BCL2A1 HEXIM1 UBR4 ABCC6 ZNF212 BRCA2 RNF144A MLEC LONP2 AK5 ZMYND8 ZNF282 RMDN1 KCTD2 FAM219B NAMPT BBIP1 EIF5 RHOT1 MTDH PWWP2A TAPT1 SMARCAL1 ZNF789 PSMB9 LIMD2 KIAA0319L SLC4A7 SVOP TUBGCP3 FTMT SLC6A1 SLC9A9 ATF7IP HLA-DOA DAD1 PCDH19 PLA2G12A PDE4D EIF2S2 CRYGB KLHDC10 POLDIP2 TARS2 TF CEP55 RUNX2 RAB7A FEM1C RALGDS HDHD5 LIPT1 ACP3 DR1 SETD3 CEP68 CRAMP1 CRK GRK2 TMEM203 DCP1A SETD5 MYO7A LRRTM4 TRAF5 CTR9 GTF3C4 SHMT1 DNAJB6 LAMP1 ATRX FAM110C SLC46A3 DEPDC1 CFAP46 UBOX5 WWC2 IMP3 NDC80 IGFBP1 SLC2A1 CLEC16A RNF130 ZFP91 SELENOH PGF POGK USP1 RASA4 SLFNL1 LRR1 ABCC4 ZNF362 UBE2Z OAS2 LYZL6 YY1 RPGRIP1L RNF34 APAF1 LYSMD4 SLC1A4 DDX3X IPO5 GALNT11 ALG1 HOOK1 CFHR4 RALGAPA1 ZRANB1 RAB4B TRNAU1AP ZFX RPRD2 MEPCE EIF2S1 CACHD1 TSHZ3 MRRF NOL9 MAPK14 AKT1S1 NCAM2 GDF9 BTN1A1 ADAT1 TANGO6 MED13 CERT1 PCDHAC1 MAP4K4 INSIG2 POM121 TMEM156 GLOD4 S100A9 DHX34 CDK12 C9orf50 PLXNA1 SETX HSPA4 ZNF695 TANC2 NKAIN3 RESF1 PARP1 ROCK1 TCF15 DAAM1 BPI THAP5 DGCR2 LRATD2 LAMP2 CIPC GABRQ PERM1 YTHDF3 APOBR GCOM1 PBXIP1 IRS4 TSTD2 SLC5A12 RELL2 CPSF3 UBE2E1 TNFRSF14 DCK GALM BMP8A POPDC1 RIC1 UPK1B GADD45A MRPL2 CDC37L1 CFAP210 VSTM2A PDCL3 EYS ANKHD1 PTEN DHX40 ZNF41 NOTCH1 DRAM1 POFUT3 ARL6IP1 GIGYF1 MIER1 TOR1B SEC16B POP5 LCP2 PLEKHS1 EBF3 ADAMTS19 CTNNA2 ATXN3 SNRK THBS2 UTP11 EPG5 YWHAQ MPDZ SRPRB TBC1D8B NUP62 SPTY2D1 FCHSD2 LZTFL1 LYPD1 SCAI ADRA1D NMD3 OR12D3 TLN1 NUP50 WAPL PIWIL1 CPM PFAS DOCK11 HS2ST1 PROS1 RPP30 CEP152 HPCAL4 RSAD2 PRP4K KLRB1 SERTAD3 CD109 RCAN3 COX6B1 BARX1 GSTP1 BLID EFTUD2 DCAF4 ZNF417 FGF1 ATP2C2 SLC7A11 UQCRQ TIGD4 NFKB1 KCNAB2 TLK1 SREK1 DPM1 METTL21C PIGV GOLGA8A TMEM81 AIMP2 CAVIN2 SMG1 DENND1A HLTF HIVEP2 CEBPB HLA-DQB1 NUP160 MYRF DIMT1 MRO ANKRD54 NUDT3 ANKRD37 CENPU CWF19L1 MED27 SNN LCMT2 CCNB2 RECQL5 SYT16 SLC6A2 CADM1 IKBIP GEN1 CRISP1 AGTRAP MIB1 ZNF597 FUBP1 HNRNPM EXOC6B SLC22A3 RPL23 TRPM3 MAPK8 PIERCE2 NR3C1 TGIF1 LIPA STK17A ZCCHC7 TMCC2 NECAB2 ARF6 PTGDR2 ADTRP PHIP DHFR2 KATNA1 SEC14L1 CHST11 AP1S2 CD247 FLI1 VPS26B C1orf122 KMT5A PHLDA1 PGR IGF1R ING1 UBE2L3 SFMBT2 RYBP AMD1 MVB12B ODF2L RNF214 DYRK2 FAM169A SEMA3E TMEFF1 GPRASP2 MKLN1 CD47 GTF2F2 MRPL57 HTN1 CRCT1 P2RX4 TAF10 FGFR1 FAM43B ZNF329 ARL8B NOL4L PRKCA SLC35B4 ELN P2RX2 SP3 ECE2 SAP30L RBM45 DCLK2 ANKRD11 INIP HORMAD1 MAP3K2 TNPO1 USP31 DST IL37 RMND5A AP2B1 GPR15 LIX1 MYO9B PPP4R4 SYF2 COX5A DOCK7 QPCTL ECSIT KDM6A TGFBR3 MCL1 UPF2 MED13L ICE1 IARS1 ZNF709 MCFD2 DMAC1 ABHD3 ZMIZ1 TBCD TM2D2 SESN1 KIF6 ITGB3 FANCA TESK1 FAR1 RFLNB DHFR AMACR IFNGR2 TRIM23 RASSF4 ITPRID2 SLU7 GGNBP2 PFKFB4 PPP6C GCAT ACAA2 ABCA13 MED7 CASK MED28 MID1 GNB5 CCR2 MYO3B RPS6KA5 FSTL3 DLC1 LYRM4 RHD NDUFAF8 LRCH3 GIMAP1 RGS22 PI4K2B TRUB2 ANGPTL5 SDF2L1 RAMP3 TLR1 CIITA FAM114A2 CAMK2N1 RBSN SF3A1 APOL6 PCSK5 PHTF2 VPS26C ESCO1 ELAPOR2 NIPAL3 GATAD1 RASSF8 PPIL6 MYO1D POLR1E ABCB7 IFFO2 STIL ZNF566 IFIT3 SLC66A3 WASHC4 CLEC4A CEP97 CNTRL ZNF562 MAPK8IP3 MRE11 ABHD17C PITPNM2 TIA1 DPP4 DEPTOR DPP6 PTPRJ ABCC12 GPALPP1 NAP1L5 FBXO33 JCAD PAIP2B MPPED2 NDUFAF7 RAD51C HNMT OR56B1 TBC1D25 NPHP4 HEG1 SQSTM1 C10orf88 GBA2 CCDC82 ELF5 BOD1L1 STXBP5L CDS2 CLK3 PRDM2 COPZ2 DDX52 CDH16 SAMD8 CGRRF1 CDAN1 GGA1 CASP4 AMPD3 CDY2A PPP2CA MTMR2 FXR1 ANXA9 XYLT1 RICTOR BDP1 MSR1 C1orf216 H2AC21 SLC35G2 PIGT GAS7 NBPF10 SMAD1 ATP5MF HOXC8 TMED10 ARPP19 TGM4 TRIM6 ZC3HAV1 TSPAN33 CDPF1 NIPSNAP1 TMEM208 SIX6 ZMAT2 CLIP3 CCR5 RAB11FIP2 METTL2B FOXP1 GZMM MED10 PGAP4 CDCA4 SCN3A KRT77 DOCK4 NOS1 IFT54 ANKLE2 UGDH SDCCAG8 CSNK1D PTK2 EXOC7 RAG1 TNFRSF11A KMT2C MYCT1 ADD1 NDUFA7 CYSLTR2 SMAD3 SRC KLRC2 USPL1 PPIL1 ARHGAP17 RALGPS2 SMTNL2 ONECUT1 GTF2A1 ZNF92 CDON MTHFD1L GTF3C1 PRMT6 PHF20 FNIP2 CHMP4A VN1R4 SAMD4B BTNL3 GABRA2 STK4 SERPINB9 STK38 AGPS FAM91A1 SERBP1 CCL26 MRPL35 ALG14 GZMK ADI1 UVRAG GNPDA2 DPH6 MBOAT1 ETFRF1 TEFM EPB41L4B NFIB FYCO1 CEP350 UTP15 SUFU COX16 TRMT44 CHTOP ACVR2B FZD1 LAPTM4B NID1 DDX21 BRIP1 EDEM1 IGFBPL1 IPCEF1 OGFOD1 PHAF1 CACNA1F CYB5R2
Column: DataSheet_1.xlsx-adj_p_value_0_01-Primary_Sequence_Name; DataSheet_1.xlsx-adj_p_value_0_01-Sequence_Name_s
Caption: (mAbs) were analyzed in three different panels for phenotyping γδ T cell populations ( **Supplementary Table 1**)  Click here for additional data file

Genes (92): MYO3B COL4A5 ABHD12B LMOD3 LEAP2 CILK1 ZFHX4 PRKAR2B PDE1A RERGL DPY19L2 STIL PDE6H CREBL2 THAP5 HS3ST4 ACP3 ABHD17C HECW2 LIN7A RBM45 HDDC2 TRIM23 NUDCD1 ANGPTL5 PLSCR2 SMPDL3A ATXN3 C12orf60 CRISP1 CFAP46 DEFB114 SULT1E1 CD109 LGALS13 ALDH4A1 PTPRZ1 CAPS2 POPDC1 CDY2A CAVIN2 CKS1B TBC1D8B SEMA6A TRDN MARCKS CCDC74B PCMTD1 MLF1 ICA1L SYT10 SPAG11B HOMER1 HTN1 IRS4 MS4A14 CEP152 STXBP5L SMG1 AIM2 SYT14 PTPN3 CFAP210 STAU2 RALGPS2 JCAD TMEM47 WDR17 SLC6A13 EYS SYT16 EPHA3 LRP12 S100A7 DEPDC1 LZTFL1 LEFTY1 CXXC4 SYNE1 NKAIN3 CDK14 LYZL4 SLC28A3 HS2ST1 CACHD1 KCTD7 SLC35B4 PGR ACVR2B NPY1R SRPK1 UBTD2
Column: DataSheet_1.xlsx-adj_pVlaue_andFC_10_upinV1-Primary_Sequence_Name; DataSheet_1.xlsx-adj_pVlaue_andFC_10_upinV1-Sequence_Name_s
Caption: (mAbs) were analyzed in three different panels for phenotyping γδ T cell populations ( **Supplementary Table 1**)  Click here for additional data file

Genes (933): TBC1D12 PDE8B FAM43B SRGAP1 MBP TTC23 MED28 TOR1B CENPU ATG16L1 UBE2J2 UPK1B DENND11 YTHDF3 ZNF286A PIGN SLC46A3 KATNAL2 XPNPEP1 SIDT1 BEX2 MRPL33 RAB43 AASDHPPT CCDC138 CTR9 GTF2H3 KRTAP4-1 TGFBR3 ARL6IP1 MPP7 TGIF1 TMEM248 ELAVL1 ZMYM4 PHIP CNOT7 PDCL3 ZNF473 SPTLC1 SCAMP2 AURKA MID1 ATXN3 ANKRD37 ANXA9 SMC5 VRK3 SDF2L1 DDB2 WNK1 MPC2 EXOC7 HORMAD1 QKI MALL TMEM18 MED13L SEMA4C CEP68 BTG4 ZNF18 PSPH CKMT1B ADH6 PLA2G12A SNRPA PRKAR2A NOL9 PGPEP1 ZNF766 DLC1 MTNAP1 CDS2 FLYWCH2 ACTR3B MAP3K1 ARMC8 SUN1 TOMM5 L3MBTL3 LCP2 INSIG2 RPA1 CHST11 ZNF562 DNAJC21 BICD2 BEX4 PPME1 ATXN1 QRSL1 TMEM8B DR1 DEXI PIP4K2B USPL1 SUFU KIAA1217 BDP1 DAAM1 POGK ZCCHC17 RASSF4 NT5C1B CCNB2 PHTF2 IQUB HDHD5 KCNA4 CIAO2A STEAP4 P2RX4 TXNL4A UGDH OSBPL3 OXCT1 YY1 DAD1 H6PD MICAL3 GIMAP1 ZNF44 CMTM3 MRPL39 POFUT3 USP36 CNOT10 RUNX2 ZBTB39 CTNND2 TRMT13 APOBR CERS2 FAM168B ELMO1 MAP9 CEP97 SLC22A16 DST CNST MFAP3 CHMP4A PARP14 KIF13A FRMD8 ARL5A LIN7C CAPN10 RNF214 GRSF1 C11orf71 TMC2 RAD17 BRD4 KMO EIF2S1 IDE USP1 RAB11FIP2 UBE3C CASK BLOC1S4 KNSTRN GTF3C4 KLHL18 TRIM14 UBE2E1 TARS2 SEPHS1 DRAM1 IKBIP BOD1L1 LIPT1 SEMA3E TAF9 MTMR9 SNRPB2 ETV5 SDCCAG8 RETREG3 RC3H1 EIF2AK1 SAP30L TTC7A DPT SLC25A37 OSBPL7 ALG10B ZNF862 ZNF695 NPEPPS ORAI1 ABCC4 GTF2A1 BEX1 PROS1 DDB1 ZNRF3 RDH14 GRIN2A PUM2 CRK MRPL35 ABCB6 ATF7IP SVOP ANKLE2 EXOC6B FDXACB1 DHX34 TOMM20 DCTD GLOD4 NUP50 TMEM184C ZBTB38 TSPAN33 CDAN1 TANK SRRD CDKAL1 PLCXD1 PPP6C HGSNAT LYN AASDH EMC10 SLC6A1 ADD1 NKIRAS1 ADIPOR1 PRMT7 PRDM2 RANBP3 ZMAT2 MLEC CALM1 KCNA1 NUDT9 PPARGC1A LYRM4 BCORL1 FBXO39 NR3C1 ERC1 MCL1 TAGAP UBR4 SRPRB MTMR12 POLR1E SELENOH CDK6 RIC1 PPIA NUB1 SAMD9 ABCD4 BEX5 SLC2A1 ZBTB33 DEFB106B IPO5 ATRN MYO1D SELL SERTAD3 FAM184B DNAAF9 SLC6A2 PRRC2C TSTD2 MBOAT1 SRF CHIC2 ZNF329 ZNF318 BCL2A1 TM4SF19 NOCT STX11 CNTRL PEX19 DPH6 ZDHHC17 ADI1 EIF2B4 ASAP2 RRAGB KCNMB4 CATSPERB BTN1A1 TOR1AIP1 SPTY2D1 ZNF184 RAPH1 PSME3IP1 FNBP1 TRAPPC2 RUNDC1 GON4L ATMIN NUS1 CYSLTR2 ELF5 FNIP2 APOL6 TEDDM1 ARHGEF9 IARS1 AFF4 DEFB129 ZBED5 IFT54 FMNL3 ING1 TNFRSF14 RUBCN SCAF4 RAC1 ZC3H7B H2AC21 TRIM9 TMED7 SP140L PDK1 TRAF5 ARPP19 PRKCA UTP15 SLC39A8 CPSF3 POM121 EFTUD2 C9orf153 ZNF778 YWHAQ AKAP8 THAP3 KATNA1 CEBPD TUBB2A LAPTM4B ATRX CYLD NIPSNAP1 TLN1 RPL37 ZBTB14 DMAC2L RBM33 MAP4K4 C1orf122 ELAPOR2 PRP4K TBC1D3B NIPSNAP2 GRB2 ITPRID2 FXR1 NAP1L5 CUL2 LAMP1 CFAP206 IKZF5 FAM114A2 TANC2 UQCRH CDC42SE1 GLS DPM1 EIF2B5 DHFR2 PIERCE2 SLC5A12 SSR3 TRIB2 RNF144A MGA RPS6KA5 GADD45A NCLN NDUFAF8 KLRC2 LRCH3 MRPL57 ARL8B SUPT7L LIPA NFKB1 OAS2 PTPN14 MTRF1L RBL2 PLXNA1 PITPNM2 FGF20 TIA1 DHFR VPS26B TGM4 RASA4 SPOPL DCAF4 TTI1 FSAF1 CTCF LCOR KCNRG RAMAC ATP9A BLID POLR1D GAS7 SEC61B ICE1 PMM2 ZRANB1 KCNE2 SPAG9 CTSS ATF1 ZNF346 MRPL20 MCFD2 RIF1 ANO4 TMEM81 EMC8 MYBL1 USP24 RNF141 FEM1B CD47 C5orf15 AIMP2 TNFRSF17 ATG4B HEXIM1 CARD8 SLC9A9 CLK3 NUFIP2 CDC37L1 FAM110C GEMIN6 KLRB1 NUDT4 MXD3 CDC20B MAPK8IP3 EME2 PCDHB15 ZNF644 PPARD RASSF8 WWOX ZNF212 DCTN3 BAG5 PPP2CA FAM120A TXNRD1 FEM1C SMAD2 SEC14L1 RMDN1 GNPTAB NDUFB5 MCCC1 TFDP1 UCHL3 PHKG2 AKAP6 ZMIZ1 CWC25 IFT140 RAB38 NAMPT COX6B1 NMT1 TRAPPC8 MTDH RAB1A DPYD UBE2Z LEPROTL1 IMP3 GBA2 NEU1 SERPINC1 LRRTM4 MYO9B MRO GTF2F2 FAM219B IDH3A ZC3HAV1 FYCO1 ZNF121 CBR3 GGA3 LRATD2 SLC41A1 HOXC8 ZNF518A ZNF41 SIPA1L3 TTLL4 ZNF146 ADAMTS12 DHX40 DOCK11 SNRK MAPK8 IGF1R CCNQ TARS3 BUB3 GOLGA8A NDUFS1 FLI1 PRKCB ETFRF1 NSMCE3 ZNF282 ERGIC1 DNAJB6 SNAPC5 RAB11FIP1 ODF2L COX16 PPIP5K1 TRMT10B ANKS6 RUMY4 PRKAR1A DGKE ESCO1 ATP5MF ZFYVE26 TTC3 TUBGCP4 CAPN1 ATG5 KLHL5 ZBTB2 SMTNL2 PGBD4 PHC1 NUP62 STK38 VN1R4 BAG2 PLA2G10 PDE4A HNRNPM PIGV LAMA3 SETX TMEM203 GZMK CWF19L1 CDCA4 MED27 ATP11C SLC39A6 GPR83 FAM169A FADD GRK2 ZNF804A TM7SF3 RESF1 NPHP4 DHX32 KLHDC10 RNF220 MAPK14 FGD3 ZNF770 APIP SLU7 DLG5 ADCY7 MANEA C1orf216 ZCCHC3 PHLDA1 SMAD3 RNF166 HERC6 CFHR4 DPY19L1 MAEA MCUB TMEM208 RHOT1 PFDN1 ZNF92 ANP32A IFIT3 GNG2 VEGFB CWC22 TBC1D23 VPS13C RCOR1 NAA30 DGCR2 TENT2 SYF2 DDX21 PAXBP1 USP18 PCM1 TPMT FGFR1 ABCA13 RYBP TPP1 TENT4A CTNNA3 ZFP91 AGMAT KLHL12 ZMYND8 RIMKLB SNX3 AKT1S1 DLGAP4 MRPL30 MPPED2 CAMK2N1 NUP160 TLK1 SAMTOR TSC22D2 SIGLEC1 MED7 IFNGR2 KLHL3 EP400 EPC1 PRB2 CHN2 HBP1 TMX4 ASB14 WASHC3 SETD3 AK5 PPIL6 RAD51D RABL6 SURF6 FAM193A SFMBT2 TRUB2 MKLN1 JAML UTP11 ATF3 KCNAB2 WASHC4 STK17B HTATIP2 CDH13 LRRC8C RPGRIP1L OLFM1 VEGFD NDUFC2 TNFSF12 GNL1 NTF4 EHBP1 CHERP KLRC1 FAF2 KMT2C PDE4D RPP30 KCNAB1 CCND1 PAIP2B ZNF222 ATXN2L ALG1 NUDT3 RC3H2 SPG7 GATAD1 UPF2 IPCEF1 SMARCAL1 RAB27A IFNAR1 CLIP4 PPP4R4 YTHDC1 LRRC57 DDX46 GOT1 IFFO2 FUBP1 GPATCH11 CLEC16A RMC1 GAPVD1 SECTM1 SLCO5A1 ACADSB COX5A TADA2B CD247 ZNF227 TEX261 BBIP1 ZNF597 AGPS ADAT1 PRXL2C RHD CPM DELE1 NUP58 CADM1 GCOM1 KHNYN MTMR2 RAB4B LBR PAICS SKIC8 ATPAF1 RNF130 SERTAD2 NRAS GART EBF3 BRWD1 DHX33 PYGO1 LIX1 TTC39C STK4 TSLIG2 TAF10 OTUD3 PWP1 MRE11 CERT1 EIF5 ASXL2 UNC80 HIPK2 TRNAU1AP KMT5A SERPINB9 SLFNL1 RAB10 HSPA4 BCAP29 PARP2 SKIC3 CAMSAP1 CDK12 RND1 ZNF362 FCRL3 DEF8 SELENOS MASTL USF2 OGFOD1 RAB5B PRKD3 PTPN9 FANCA CGRRF1 KCTD18 COX18 TAPT1 EXOC4 RBSN TRIM37 NFS1 ASPH OXSR1 LCMT2 ANKRD54 MBTD1 SLC30A9 FAM120B TBC1D9B LRRC75A PSIP1 DNAJA4 ZCCHC7 KICS2 ITM2C SLC22A3 SP3 PITPNA CD83 ZNF740 MAP3K2 CLASP1 QPCTL KIAA0319L GRIK3 EDEM1 FAM76A KLHL15 AKNA GPR132 SESN1 ZDHHC21 CRTAM FLVCR1 GNB5 AMD1 GPRASP2 TAF7 CCDC91 NANS DNAJC18 NDUFAF5 PCDHAC1 UCP3 LIMA1 MTERF1 LONP2 KDM3A RAD23B EGLN1 SSBP1 LONRF1 FBXO33 EXOSC2 RICTOR SCLT1 DDX52 GM2A JMY GABRQ TMED10 SYNM RFLNB GALNT11 CEP55 MIB1 SH3GL2 ECSIT GGA1 TTF1 ARF6 ZNF557 ZNF764 MTHFD1L INIP HLF RALGAPB RNF34 TLR1 UBE2L3 CACNA2D1 PCMT1 MX2 LSG1 GORASP1 NIPAL3 ZNF707 PTPRJ DPP4 PUF60 NR1D2 IFT88 PLEKHS1 ACAA2 PBXIP1 LRP8 PPFIA1 ZNF710 NDC80 TUBGCP3 TTC39A EXOC3 VPS13A COMMD9 MRRF RSAD2 MEPCE COPZ2 PTPN11 SF3A1 TAOK2 FBXO46 ATP6V1H RMP64 MLKL GSE1 PBRM1 AMIGO2 KDM6A TRPC4AP LYSMD4 ANKHD1 ALAS1 POLE4 GPR18 NDUFA7 MAGT1 POLDIP2 ZNF276 ACER3 TPGS2 FOXP1 DOCK5 VWA5A MRPS7 SI CDNF GLT8D2 PWWP2A TIGD4 PIH1D1 ASAP1 MTO1 CRAMP1 CSNK1D
Column: DataSheet_1.xlsx-adj_pValue_and_FC_-10_downV1-Primary_Sequence_Name; DataSheet_1.xlsx-adj_pValue_and_FC_-10_downV1-Sequence_Name_s
Caption: (mAbs) were analyzed in three different panels for phenotyping γδ T cell populations ( **Supplementary Table 1**)  Click here for additional data file

Paper: PMC10102470
